Gene lists read by software from the paper's tables and supplementary files (Rummagene). Names were converted to human gene symbols, whatever the organism studied; row order is not kept.

Genes (879): APOL2, CRTC2, SLC8A1, DVL3, RSPH1, RBPJ, TMED4, STAT3, C2CD4A, RASSF1, OR10R2, SIGLEC6, MOSPD1, IL7R, NLRP1, LNPK, ARL4D, HARS1, IFNA7, RAP1A, RASGRF2, STRC, CUL5, TRIM38, AXIN1, SYCP1, CALCA, FASN, TRHR, CYP17A1, MSRA, DCAF13, PROM2, USB1, TNXB, CXCR4, APOE, CEP135, WNT4, MET, GTF2F1, CDKN1A, BMP2, HOXD9, FBXO4, UCP3, BEND5, ARPC2, TRH, PIGQ, UBA52, PCOLCE, OPHN1, TBC1D10C, HLA-A, HAND2, ZCCHC9, EOMES, APBB1, RGS19, GNB4, BBS12, LGALS12, SPINK1, SYDE2, GATA3, PDCD10, HLA-DQA2, IRAK1, PIK3R6, SLITRK1, CAMK2A, TMEM201, DFFB, HIP1, OGN, H3C7, VEGFC, RAB26, CSPG5, FADD, GNS, LIF, CALM2, TAP2, RAB11FIP3, TMEM64, NUP107, NPPC, TNFAIP8, HLA-DRB4, TP53RK, KLHL22, ERAP2, GRM1, CCND1, SEC16B, PRKCQ, PSMB6, COL4A3, NUF2, FGF1, HSPA8, CRTAM, CEP170, PSMD3, SSTR5, HHEX, PHOX2B, UBIAD1, CNGA1, POMT1, RAB27B, HSPA9, HOMER2, CREB3, PURA, SAP30L, STXBP1, HEXB, PHF1, LRIT1, UBE2N, SH3BP4, BST2, CNOT4, CD55, EDA, TICAM1, ALKBH5, TACC1, PNKP, KLK3, FAP, ATP6V0A1, CCL14, KRT16, FGFRL1, PCNT, GMEB2, SLC25A5, WDR82, ANAPC11, LPL, PLPPR5, ALAS2, SCARA3, MAPK8IP2, AQP9, TXNRD2, ISY1, SPARC, HOXA5, PAX8, SYT1, COL4A5, STK40, RPL23, SMAD7, PPP1R11, OR4C6, GLRX, SMARCD3, SMYD2, EZH1, SLC38A6, CA7, TMEM109, CHSY3, EPHA4, PDE11A, ATF2, CLN6, PRKCE, AKR7A2, MAP3K12, NQO1, SNAP29, ATP2B2, TRIM28, CD86, SPCS2, GABRB1, GPNMB, HS3ST5, RAB10, RPS3A, PIGX, KNL1, BTG2, PDE4B, CLCA1, RPL38, OR10G7, ATP5F1B, PPARD, UBE2G2, FMOD, FAU, RPL7L1, ATP6V1G3, MGST2, IL2, THBS1, DAPK3, TRIM11, CDKN2A, GLRA1, ADGRV1, H4C5, DBN1, ABL1, BMAL1, MVK, ADAM15, KCNA7, CHI3L1, ZPR1, EIF4G2, TOP3B, RNF25, CLCN1, SPC25, GHRL, SCN4A, ALDH1A2, DNAJC1, PRKACB, NRG1, EBAG9, BIN3, PLK4, FAM161A, FZD10, UPRT, BIRC5, CEL, SMS, OR1B1, ANGPT1, KIF5C, VAMP8, ACSM3, BMP5, TRPV1, TIMM21, CD4, PLA2G3, LRCH1, OTP, HK2, SGSH, RAET1E, ABI1, ANAPC4, CLASRP, PRAM1, CENPE, EDF1, SPPL3, SPTLC2, ITGAM, CLU, BBS4, CPXM2, DOCK2, RPL7, TIMP3, STX3, POLR2B, PKD1L2, DMRT1, LCE4A, MTHFD1L, HERC5, GJA5, RPGRIP1, CD28, IFI16, NDUFS2, VDAC2, HMGCR, FAM13B, MFN2, NEFL, YWHAH, TYMP, WNT5A, TACSTD2, ANK3, HMSD, SIRT2, H3C11, DBP, FBXO22, MYH4, RORA, ZNF691, PF4, RILP, FRG1, RERE, SPDL1, CNMD, GZF1, SERPING1, NIPBL, GATA6, SCN1B, RHBDF2, PF4V1, COCH, NES, PMAIP1, LDHC, GEM, ACSM5, SLIT2, HMGCS1, NCK1, RRAGB, LRP1B, KCNE3, SLC25A10, PPARGC1A, ARNT, CCN5, SFN, FLT3, VTI1B, IL10, CYP1A1, SEZ6L, IL2RA, EPS8, SNX3, CACNG4, PCDHB4, ATP11B, FRS3, RPE65, MARCO, SELENOI, RUNX2, BCKDK, SLC1A2, CNTN2, RNASEL, PLPP3, SAMTOR, ENO2, MCTP1, ARID5B, NEGR1, NKX2-5, TNFRSF1A, HLA-DRA, PLCE1, GAS6, CHRNA7, SFRP2, TNFSF14, TLR3, SF3A2, NFYC, NPC1, HEXA, NUDCD2, SRI, ARID4B, NFKB1, TEX19, TNIP1, SPTA1, UBL4A, MSMO1, TFRC, CER1, SLC39A14, GTF2A2, TCF7, SRC, XRCC3, HAMP, EPB41L3, DGKA, AAAS, GOLGA1, LEFTY1, ATP9A, MRPS33, PKP1, CHCHD3, TRIM62, RFC2, MSN, STK4, COX4I1, ARHGAP27, KIF20B, SYT12, MYO5A, NOD2, PCID2, TMEM65, KIF1A, ANGPT2, SNX17, WDR77, FBXO6, STK25, CPLANE1, AGT, SPP1, CORO1A, TACR3, EDNRA, PCM1, DYNLRB2, NDUFAF7, ESR2, CCL5, SAA1, DIAPH2, HEMK1, PCDHB2, WDPCP, EPAS1, CCNB1, CTTNBP2, CD1D, HSP90B1, SCARB1, STAR, RPS6KB1, DAB2IP, RAB23, SCN5A, ALKBH8, C16orf89, FBLN1, ACTR3C, PDE6D, ORC3, CD163L1, SLC27A2, PSMB8, F2RL3, HDAC3, ISLR, AREG, KDM3A, REC8, PINK1, MEGF8, IL9, MED27, ADCY1, ABCC1, STAP1, FCGR2C, IFNA10, SMPD2, CORO1B, MIPEP, MUL1, TNK2, F5, INO80, PICK1, TRPC6, PPIL2, ACADL, PBK, BMP4, EPHA7, EDN2, IL23R, TIAM2, RTF1, REST, FOXP3, NEU2, HTR1A, MGST1, P2RX4, POU6F1, PI4K2A, DNAJC4, RAB22A, ASIC1, PLN, MRI1, HTRA2, NTRK2, CAPN1, ESR1, PPP1R15A, MAVS, H2AC7, NCOR2, TRERF1, SHANK3, VTA1, SQSTM1, CTSH, SRP72, DCN, TSHR, ZFYVE28, SLC12A1, PFKM, FN3K, RIMS1, SMN1, PAFAH1B2, SLC26A9, KPNA6, RYR1, RBM27, LMBRD1, KCNH2, MRPS28, KCNJ9, LEO1, UNC13A, CAPN6, MTMR6, PHB1, SNX12, NDUFC1, PRMT5, NIBAN1, TEC, ANKRD28, HK3, SH3RF1, DYNLRB1, KCNK4, GSK3B, PAK1, CUL1, ATPAF2, VPS11, TNF, DNAJC10, BBIP1, RPL30, SMAD3, GNG2, TGOLN2, AQP2, PATZ1, NFKBIA, GYPC, IGF1, VDAC3, ECT2, JAK2, PAQR6, KLF2, AKR1C2, IKBKE, NLRP2B, TUBA1C, C1QC, DSCC1, CEBPA, MTMR1, ATG14, MVD, SLC13A1, CAMK2N2, RAD51D, IRF2, CUL3, IFT20, NEUROD2, CCKAR, GPATCH2, KDM2B, TNFRSF10B, LMNA, CENPA, BCL2L1, SRPK3, MED17, OPRL1, ORMDL2, RYR2, UNC50, P2RY6, CACNB3, PPARG, WNT3, ITGA6, GDF7, MARK2, KIF14, LGALS1, TUBGCP3, ITGAV, UQCC2, PAM, INHBB, PAPLN, SPAG9, MMP21, NIPAL2, SIX2, GCAT, HMGB3, CENPV, PSMA7, SERPINE2, JUN, COL5A1, LDLRAP1, NOX1, TMOD3, BTRC, BUB1, WASF2, RPLP2, PDXP, AKT1, IL17A, ABCC3, BLOC1S4, BAD, BBOF1, NPM2, SCN9A, ITGB1, FN1, UBB, SUMO3, NEK2, TNR, GPM6B, TRIM15, C3, PIP4K2A, SLC1A4, SAR1B, PRKAR2B, ARHGEF15, TECPR1, TRAPPC10, ANKRD1, P2RY1, SCAMP3, FUT9, YME1L1, FCER1G, CCN2, SLC25A33, HSPA5, PRKN, HDAC9, CHRNA3, NDUFS3, DNAAF4, MRAP2, ZNF385A, GGTA1, UCHL3, AFTPH, SOS2, EPS8L2, E2F8, SLC17A5, KCNJ5, IL12B, ZNF398, FLRT2, LEF1, RNF168, F2RL1, JMJD1C, PTPN11, TRPA1, MLH3, ZNF207, EFNA3, ATP6V0E1, SLC6A16, DERL3, SLC39A10, GPER1, TAS2R20, AQP11, TBCK, SIX4, HBE1, ADIPOQ, CRHBP, TINAG, TPR, FGF16, MATK, OGG1, TNIP2, RIMS2, VAMP1, WTIP, CAV1, YES1, STC1, SCT, CHFR, CRH, CDC50A, NTN1, PRPF3, MTNR1A, KIF18B, PLAU, SIRT1, IGF2R, PSMF1, WRN, TYRO3, SLC6A9, CLTCL1, BBS7, AKR1D1, KRT8, TYK2, HTR1E, RHOA, NREP, MYH8, MYLK2, SLC10A1, GORASP1, RELN, HAUS7, PPP2CA, TNKS2, CITED2, BUB1B, BAX, RAPGEF1, PDPK1, DUSP3, STMN3, RPL28, TTLL9, GABRB2, ZC3H8, SOCS6, LHCGR, PRKACA, SGCD, MOV10, B2M, AKR1E2, RAD17, SLIT1, NAPEPLD, LBR, HNRNPK, MKI67, SH2D3C, SPPL2A, ANXA5, RAB11A, PLCB1, FAS, IFT74, DGKD, PTGDS, ASPG, TDRP, OTC, TBX20, EIF3J, LGALS9, MYO15A, PIF1, RAF1, EP300, ACAD9, CRYAB, NOLC1, HSP90AB1, SDC1, ATF1, CST2, PIAS1, SYS1, FECH, GHRHR, COQ8A, IRAK2, INSR, TRMT1, SCN2B, FLT3LG, LY86, COL1A1, NR1I3, KIF26A, USP6NL, ABCG2, BGN, H3C10, NCOA2, NHERF1, HMBS, EDIL3, PIAS4, TGFB1, RPL29, NLGN1, PLSCR4, RFX4, BRMS1L, CHRNA9, PTPRZ1, PLA2G1B, AKT2, MYADM, NFS1, TLN2, RHBDF1, BPNT2, KRTAP4-5, DYNC1I1, TIPARP, TRAF3, FZD5, VRK1, SPINK9, SLC13A4, SLCO1B3, PTPRJ, NPY, SRSF2, TACC2, RGS2, GAS2L1, PAX1, PIK3R1, TIMM10, KLRC4-KLRK1, P4HB, AKR1C4, KDM6A, CHMP5, KHSRP, MIS18A, SCN10A, GLI3, SGO1, NUDT1, RORB, WNT2, SNUPN, UBC, MUC2, COX5A, PTCH2, GRB10, FOXO3, VPS13A, SIGMAR1, CXCR3, HMGB1, SYK, HAUS5, ARFGAP3, IL18BP, RPS4Y1, TSPY3, CTCFL, ELMO2, P2RX3
Column: pone.0200003.s006.txt--Unnamed_174

Genes (872): PPP1R12A, RD3, IL17F, CD4, UBA52, PPP2CB, NR1H4, TIMM9, B4GALT1, NPPC, NCOR1, NRARP, ERCC1, ZNF624, CREB3L1, GLMN, SRPX, CCDC40, AIM2, ZC3H13, RNF14, RFT1, ANAPC7, FGF10, IKBKE, DNMT3B, ZNF398, PLOD2, PRKAG2, MGST1, CDY1B, ALG10, ARHGAP32, HES1, GNRH1, BBS1, ACADSB, IFT20, MRPL19, UGT2B11, HTRA2, EFNB2, JUN, MOS, SNX1, DYRK1B, RARG, BUB1B, CCL5, NUP133, FKBP1A, CDC23, SRD5A1, KLF10, SPINT4, KRT8, FOS, TRIM24, GABARAPL2, RIOX1, HLA-DQA1, ZGLP1, DIRAS2, SNCA, NECTIN1, CPNE9, HMOX1, USP22, POLR2I, EMID1, ZMPSTE24, PML, UHRF2, GAN, GNG10, RPL32, GCG, CD83, PPWD1, CLASP1, MEFV, DEFA1B, USP46, CST1, LXN, DPYD, RABGEF1, MEX3C, STXBP2, CHEK2, APOA4, TAS2R3, TBX5, ANGPT2, SYTL2, ARCN1, RAVER1, TBX3, IMMP2L, SCG2, ANK3, CMA1, MALT1, LDB1, CEP126, PDXP, CAV3, HEXA, THNSL2, MVK, VPS13A, MCUB, CNOT2, FZD5, AGL, CACNB4, DNM2, ARHGAP21, MIB1, ADM, NLRC4, TNFSF18, CTSH, UPF3A, IL1B, ATP2B3, PI4KA, VDR, MARF1, PPP3CA, PRKRA, JPH3, ATP9B, CHRNA2, CREB1, GTF2H4, STUB1, APOBEC3A, C2CD5, SCMH1, CCM2, CA2, CLEC18B, SET, FGF21, ERN2, XCL1, CTCFL, NOP14, NUP37, DPM2, NLRP12, MCRS1, DYNC1LI1, MDH1, UGT2A1, ATOH1, ARPP21, EDN1, MAP2K4, IL1RAPL1, RNF20, FZD8, RHOBTB1, CRX, SLU7, RPS6KA3, HYAL2, RIOK3, PAK2, MTOR, RIMS4, PSMD13, CP, PYGO1, FYN, LRRC8C, SCN7A, RNF144B, MAD1L1, SNX18, RSPO3, WNT5A, ZMIZ2, COMTD1, RPL35, OPRM1, TRIM55, GZMB, MRRF, BLK, PLD1, TNNT2, RAPGEF3, HSD17B1, ACHE, SMARCA4, FLRT1, SLC30A10, CCL20, RAB19, ACACB, HHIP, HAL, SMOC2, SLC8A3, SDC1, PHLPP2, RB1, ODAM, VIM, GLUL, PPP3R1, CCL8, EID2B, DAG1, EGR3, CSPG4, CCL2, SYT12, GDF9, PSMB7, RAB17, S100A9, PSMD2, SPPL3, BGN, B2M, CLDN16, CD80, RHOG, UNC13B, SLC6A7, H2BC3, DNAJB6, KEAP1, UQCC1, GPD1L, AP2A2, NUTF2, TBX18, SIRT2, MAP2K2, BRIP1, LAMP1, TGFB3, UBB, GNAO1, BMP2, SLC10A3, MYOG, ST8SIA1, LTBP1, MRGPRE, DEFA6, CASP7, HERC5, ZWINT, OR1J1, PPARGC1A, KCNMA1, NDUFB4, RIN1, GRHL2, RNF31, P2RY2, GBP5, ACTN2, PLA2R1, LGALS9, ASTN1, ICAM5, SLC2A8, MYH7, MELTF, PDE4B, LRRC15, KRT35, MAPK12, BRS3, SDSL, UBE2D2, AJUBA, VAV2, TCF12, PTBP2, FOXO4, COBL, GATA4, MYL2, PGAP6, DAZL, CDC42EP2, SCN5A, MLST8, NUP42, PLA2G6, ABI1, NDST4, WDR48, PAX3, HIPK2, CD320, PIK3CA, CARD11, PEX3, PPT1, CDK5RAP3, HSPB1, BNIP3L, NOTCH1, HLA-DRB1, TLX2, CREG1, VASP, FLNC, C3AR1, FFAR4, SMC4, FGF8, VWC2, MSRB2, BRCA1, BLZF1, DMTN, RPL8, HNRNPK, ODC1, NFE2L2, SLC38A1, UGT2B4, FADD, ADAM9, HCK, PRORP, IFI16, PTPRC, TKFC, PITX2, OR4S2, ATP6V1E1, POLR3A, CELA1, ANAPC15, FKBP1B, NAALAD2, EIF2S2, CLTA, TLX1, CSF3, CARTPT, P2RY12, KYAT1, RPS27, CD248, ST14, GNAQ, EIF4A3, IFNL3, VEGFA, ARHGEF12, HSP90AB1, IFI6, MANF, LRRC4B, PALD1, RPS24, DFFA, CYP1B1, CKAP5, AKR1D1, SLC25A22, RSL24D1, RAB5A, DDRGK1, DDO, HSPG2, NTF3, SMURF1, SPPL2B, AIF1L, LRAT, PLA2G3, TAL1, LCK, CDH17, TMC1, RYBP, PHLDB1, SOD2, CTNNA2, PEMT, MKKS, SEMA4C, CATSPER1, HYOU1, ERG, STC1, SIRT7, SRC, NAE1, SLC16A2, HUS1, ARL3, MED11, MAGEA2, NKX6-1, NR4A1, TGFBR1, COPZ2, STAB2, LRP1, NOL8, TYMS, H3C2, COX4I2, SLC60A2, MC4R, AGBL5, OR1E2, PROX1, HOXB3, MAPK9, SLC26A4, RAB7A, ALS2, TOP2A, POLE, HADH, WWP1, EPAS1, CCDC22, BIN3, GRK6, TRIM25, MAP1B, ADNP2, NISCH, HYAL3, NDUFAF1, UBE2B, NEURL1, S1PR1, RAB23, VAMP3, NDEL1, TFAP2A, MYO5A, CDH15, DEK, FBXW11, NEDD4, SEC14L1, WASF2, LILRB1, TCF3, ETS1, PDPK1, SLC9A1, GALNS, SGPL1, AGER, EDN3, DAPK3, PSMC2, CNN3, OR2T29, NASP, ERCC2, MST1R, ADSL, DENND1A, SIX3, SNRPA, IFNA14, CALR, ATG4B, PI4K2A, PKM, CLRN1, IBTK, POM121, HEY2, H4C1, KLF4, DPAGT1, TNKS, KCNIP2, DDX39B, ACTA1, RAB11A, HS3ST5, DNASE2B, HSD17B14, ANXA1, CEBPG, NPC1L1, MAG, CTNNA1, CLDN3, GPI, STARD8, COPS5, ARL5C, RETN, TRIM6, ZRANB3, AURKC, BTBD3, DRAM1, DUSP16, CMTM2, MFF, PTPRM, CDA, YWHAB, DHRS2, PIP5K1A, PIGR, PLXNA4, HEXD, ADAM10, PRKAR2B, KAZALD1, CEBPB, AGO2, MS4A1, H3C3, AP1M1, CECR2, HTR1F, AQP3, ECM1, AKT2, SERINC1, ANGPT1, KIRREL1, SRGAP2C, IL4R, SNUPN, WWC3, GSTT2B, MYF5, GPR27, CXCL3, PSMB9, BDKRB2, FCER1A, LRRTM2, WIZ, ITGB4, PPP1CA, NOTCH2, RAB10, SLC14A1, PICALM, FES, GOLGA7, EBF3, RP2, TCHP, PAGR1, REG3G, MAP1LC3A, FGF2, PSME1, RBCK1, GNB1, TRAF6, CXCR2, ITPK1, ARSA, ZKSCAN3, RPL6, RNASET2, PGM1, ASIC5, CLYBL, VDAC1, CD1B, CDC42EP1, FGF4, TCEA2, IP6K3, KDR, CER1, PLXNB1, IPO5, F2, PIAS2, NME8, CAVIN3, FGR, PSMB6, DLD, PDGFRA, MAP3K7, RPA2, SH3BP1, LCAT, NOXRED1, RPUSD2, KL, GPR68, PSEN2, SRM, TRIM9, VPS54, PTPRA, IL1A, UBE2L3, PTEN, TMSB4X, C5, CXCL10, ADCY4, PCID2, CAMK2A, RAB27B, XBP1, ITSN2, ALDH1A3, PTPN22, DLAT, HTR2A, IFNA16, AK3, H1-8, PINK1, RNF43, BBS5, MECP2, STOX1, UPF2, CENPE, PGAM1, DVL1, BUB3, ITGA6, UTS2, SOX2, GRIP1, DNAH7, ARHGEF11, PPP1R37, CLTC, FLT1, ATP5IF1, MAJIN, STRADB, ZNF385B, SLC22A24, CTNNB1, IRX3, MAP3K4, IL31RA, CEP55, H2AC8, FBN1, FOXE1, AVIL, POU6F2, PAWR, MEOX1, CD79A, SPAG6, BIRC3, HMGB2, PPARA, CACNA1C, ATG13, KCNK1, FXYD3, MINK1, PPP1R15A, RPS5, KRT85, FIG4, PLEK, PDE6D, PRKCD, ABCG5, SMC3, SLIT2, SERPINA1, RELN, INSL3, PAQR6, LPAR1, IRF4, DACH1, POU1F1, TP53, RPP14, MVD, PLK4, PPP3CB, SLC6A19, LTBP2, KRAS, TGFB2, H2AZ2, SLC9A9, DNAAF1, SYK, DNAAF19, HK1, GATA3, TMEM102, TRHR, GPNMB, TLK2, ZFYVE27, MAPK8, ELOVL1, ITGB2, ATP7A, LEP, MATK, RHOA, LTC4S, RAB21, BIRC2, OR2M5, IL6, TRPM2, GRIN2C, TRIM40, PARK7, UTRN, ARHGEF19, MFN2, ZDHHC17, ACSM4, BCAS3, NAB2, MVB12B, APPL2, FBF1, CXCL8, PAPLN, KRT12, GLE1, DST, HMGB1, KCNJ3, H1-4, GRM7, LPIN3, INPP5K, FDPS, CDO1, PRKCZ, WAPL, CHMP1B, DNAI1, SPTBN1, SFTPA1, SETD2, PSMA3, TRMU, RPS27A, CYLC2, TNFRSF10D, ZEB1, CCND1, CDC27, ELOC, SDCBP, FBXL15, BECN2, OR2B3, TBXA2R, MDM4, USO1, ANKRD2, NDUFA1, DNAAF3, BLM, UBE2J2, CTH, SUPT6H, NFAT5, POLR3K, KCNA1, TNRC18, STX3, FOXD1, MLLT11, EYA3, PAX6, ZNF76, RPL19, SRD5A2, MT1A, RPL27A, PTPN11, CDK1, SLC39A5, TNIK, RNF41, POLR2B, TINF2, HAUS3, SRPRA, SP1, TAF7L, PDE4D, PMPCA, PTCHD3, MAP1LC3B, OR4C45, ACTG1, STXBP4, CKMT1A, HOXB8, TNP1, AGTR2, MAPK10, SUSD2, ZNF8, ZFHX3, CACNA1A, PLP1, KARS1, IFNA6, CATSPERD, CTNNBIP1, ALOX12, DEAF1, RORC, GABRG2, KCNJ11, NPFF, GEMIN5, SLC4A9, ZEB2, USP14, FLOT1, HIF1A, KCNK9, IFNA10, CDC42, DPYSL3, DGAT1, RELA, GBA3, BAG5, SYN2, MRPL12, LRP5, PRAME, LGR6, CD163, SOX11, DYNLT1, LIPA, SLIT1, NRG3, LCLAT1, POLDIP2, TTPA, LHX1, UCHL5, ILK, DMD, HIVEP3, AMACR, ASB2, TGFBR3, CST5, SSTR5
Column: pone.0200003.s006.txt--Unnamed_175

Genes (878): CASK, IFT88, LGR5, UNC5D, TRADD, PRKCB, GUCY1A2, ROCK2, KIF22, CLU, DDO, PARD6B, GFI1, PAX2, DEF6, JUN, LRRC55, SCG3, KCND2, BTN2A2, RGS14, KCNMA1, ABCB9, PRMT8, SSH2, ACP5, ACTN2, SEC24B, PDGFRA, HSPH1, ALB, ABCG1, CYP7B1, RSL24D1, HIPK3, MYOCD, TRIM21, DDX20, EPS8, CACNG6, SUCLG1, SUMO1, WNT10B, DDIT3, CHMP6, KCNAB3, TXNIP, SUOX, AP1S1, CHPT1, CDC20, SBNO2, CBFA2T3, ERAP2, TAB1, EZR, ARTN, GJA1, CCBE1, CDK4, LNPEP, ADORA2B, PPP2CA, CORO1A, CEP126, FOS, TANC1, SLC4A1, BMP4, LUC7L2, ARHGEF2, RUVBL1, BCL6B, BUB3, ERI1, ADAR, ACTR6, DKK2, TRPC5, IRAK1, SCN7A, HSPB7, CEP57L1, PDPR, NLE1, STC1, CLIC5, NCAN, ENPP1, ZNF280B, IFNA2, TOB1, RBSN, PDPK1, SEMA3D, COL3A1, EPCAM, INHBB, CD19, CSF3, UCP3, IFNK, MLYCD, PSMB3, RAB18, CFLAR, CXCL8, NARS2, MRPL1, POR, TERF2IP, TTPA, ISG20, IRF3, ARL6IP1, MYH1, DDIT4, RP9, ST3GAL4, C2CD2L, GRIN2B, VCX, DNAJA3, FOXG1, CNP, CAMK1D, ECI2, PDE6A, NRG2, CUBN, MTA2, TAP1, CD14, DLG4, PSMA6, KCNA4, PTRH1, FLRT2, VAMP3, PTGS2, PPP1R9B, KRTAP9-7, RANGRF, SMTNL1, ARHGAP19, LONP1, H4C16, RBMY1B, HTR2A, CAMK2B, TMPRSS13, PTPRR, GBA1, PRG2, PRKN, GNAI2, AGT, SGCA, STX10, CENPN, CYP11A1, GADD45A, RAB29, SLC11A2, ARID1A, PAXIP1, SERGEF, ERN1, CLIC1, PRORP, CAMSAP1, GRM1, PODXL2, KCNN2, PDZRN3, GPX1, IFNL3, MAPK14, TUSC2, SLF1, B4GALT2, KCNIP4, PDE6B, RELA, PRKCQ, CEP19, FLRT3, FOLR2, HAT1, CXCL16, RASSF9, SEMA3C, TWIST1, PPARG, YWHAZ, ABL1, TEX15, TAS1R1, TSPYL2, EGFR, SUN2, SESN1, MAPK1, CXCR4, PDE3B, TFR2, MYO1E, EDN2, NDUFB4, PLAAT3, APOA1, TP63, POLG2, TRPM7, BLM, ADIPOQ, ERCC4, TRAPPC1, PRKG2, ANXA3, PPP3R1, CRYZ, SNX18, SYT1, ADRB2, BMPR1A, HIBADH, MAGED1, GPATCH2, KAT5, RNF41, PECAM1, QRFP, NDN, TWF2, EDNRB, KIF15, BUB1, TUBG1, AGR2, RHOQ, DZIP1L, IL1B, TPCN2, TSPAN15, KXD1, BAG4, DTD1, EGLN1, SERPINB5, C5, SLC25A11, SSTR2, ELMOD2, ARSB, NR1D1, MARK1, FMR1, PTPN11, NKX6-2, DLX5, WNT5A, ZER1, POM121C, CBFB, SCN5A, FOXA2, CD36, CNKSR3, SLC27A3, PSMB2, RTCB, KMT5C, CORO7, NR3C1, ACTR3, CALM2, GTF2F2, XAF1, ALDH1B1, TADA2B, CEBPB, SLC6A3, RECK, RGS7, SNX9, SELENOT, RAB6C, TNFRSF10A, RFX6, PSMB10, PSMA2, CAV1, SMPD1, ACAA1, IFT46, CCR4, TNFAIP3, MPC2, LIMA1, RAPGEF1, CTSL, MAU2, SAR1A, OR10G7, CCR2, SRC, TRIM11, MAPK7, GCNT3, SORD, FAS, PTGDS, THY1, GABRA4, OR2T3, IPO13, TNFSF4, MKKS, UBC, SLC4A7, ABI1, ATXN7, PROS1, CDS2, RHOA, EXOSC9, LYN, PIPOX, B3GNT4, DNAI1, ACSS1, COL8A2, TTL, KIF2A, LRRC8B, DPP10, ASCL1, CHMP1A, DGUOK, BMP7, GSK3B, RPS19, HS3ST5, EDNRA, ATP5PF, SEC31A, H3C1, GPAT4, CASQ1, TJP2, PRKACA, IL12B, PLEKHA1, PCLO, SLC28A2, NAA30, DSPP, NALCN, AHCYL2, DAB2IP, PLPPR4, ARCN1, MED30, PIK3CA, APP, PRPF19, HERPUD1, LUZP1, TNFSF14, KEAP1, SORCS2, POU2F2, NUMA1, TOR1AIP2, H3-4, SLC6A4, AKAP1, SPAG9, TSR2, MGRN1, NPNT, NEBL, AIPL1, NDUFA10, SLC7A13, FGF7, MAK, HOMER3, PTPRO, H2AJ, PTPRJ, GOT1L1, MTA1, SERPINE1, SIRT1, IDUA, PWP2, HYAL1, PLAT, MAP2K7, CCL24, BECN2, DKKL1, KMT5A, PON2, GRHL2, FXYD2, PRAME, SPATA31C1, SMG7, AGPAT5, KLF4, CDY2B, INPP5D, TINAGL1, UGT2B28, STC2, HCRTR1, TNP1, IL12RB1, PSMD6, PPM1B, DRD1, C2CD5, AQP4, KCNN3, RASAL3, TRIO, TRIP6, MRPL53, HDAC4, F2RL1, SOD1, TPTE2, GANAB, POU1F1, ING5, JAM3, ALPK1, LMF1, PRKCD, IRX5, MUL1, ARNT2, EML1, GPR179, NUSAP1, PHF5A, ALDOB, AKT1, GZMB, SPAST, IL2RA, STXBP5, EP300, OR56B2, RIPK3, PARK7, RPL22, SYT13, NCF2, MAT2A, MAPK8, MNAT1, DLC1, VDR, NMRK2, SLC2A1, DRD4, ARHGEF25, BTBD17, IGF2R, CHMP4B, NUAK2, SURF1, ATP1B1, SMURF1, SERPINA12, TRPC3, OR1M1, CASP8, NUP85, PARP1, ROS1, FYN, C5AR1, SLCO1A2, PPARD, PIK3R2, TGFB2, HIF1A, TCF3, OMG, SOST, DOCK1, RAPGEF2, DLGAP5, IRF1, INVS, C19orf12, GTF2H1, MAPK3, GLRA1, PLXNB2, ZNF16, FAF1, HK3, CRIPTO, DDX3X, NELFE, ADORA1, LMOD2, CNPY4, TBX3, NPY1R, MED25, SPINK5, RPL28, SLC44A4, ANXA1, THBS1, TLR2, RPS27A, IKBKE, SMARCC2, CBL, FKBP15, ALKBH7, CENPQ, NIPAL1, HTRA2, OR12D3, KAT6B, CREBL2, EPHB1, PIGA, ST6GAL1, LMOD3, ENTPD6, RICTOR, SMPD2, NDUFA9, DRD2, TIMM50, PTGER3, MYLK2, H4C1, SLC12A7, HLA-DRB5, TNFAIP1, PPARGC1B, ACTL6A, RNF180, CSNK1A1, C9, KCNQ4, FHL3, ANAPC10, TNNI1, PABPC1, SLC7A6, SSX4, DMTN, DPP6, ANXA5, TNF, NCF4, NTRK1, SLU7, KIF3A, RNF6, PHB1, RYR1, AMBRA1, F2R, DISP3, BMP1, ZMYND10, KCNJ3, COL5A1, ZC3H11A, DPYSL3, SLC25A17, C6, TPCN1, CCK, HBEGF, SLC9A6, SOX30, HLA-DOB, PDAP1, PKN1, TNFSF10, GPAM, CTNS, MYLK3, ACMSD, EFNB3, ERLIN2, CLTB, TSSK3, C2CD4C, ARL2BP, SMAD7, LEF1, ZC3HAV1, CD74, JPH2, TRMT10A, GINS4, SLC46A2, ARHGEF5, MRPS11, JMJD1C, GNAQ, SMC1A, BRAF, WNT1, MAP4K1, HLA-DRB4, MIF, CDKN1A, ADAMTSL1, UTP6, PCYOX1, RNF128, SLC15A1, ATP5F1A, CDH23, TNIK, RLN2, SUSD4, DUSP7, RIOX1, CD2, HSPA1A, ZPR1, SLC22A16, SMPD4, HTR2C, RAB11A, LOX, NUDT7, TRIB3, CD3G, FTCD, RAB32, SLC5A7, BMF, FGF22, FOSL1, SLC25A42, SMARCA2, CDK5R2, RPS6, B3GNT8, OR6V1, SRF, HAUS2, HOXA7, MYL9, BGLAP, MBP, HOXA11, BAX, RGCC, IFNA16, CLEC4E, FBXO11, S100A10, PTEN, IRX3, H2BC14, EXOSC7, SLC22A11, APOC2, SAMHD1, LCE5A, PSMD14, SLC14A1, RFWD3, JUP, LRPPRC, RPL11, VGF, GPR162, ADAMTS7, CXCL13, OXT, SSTR5, PICALM, RAB41, ERBB3, RSL1D1, FADS1, CAPN2, GPSM2, ACACA, LSM1, NUCB1, PDGFB, LRRTM3, LEPR, MTX3, RBM20, NLGN3, SPTBN1, PTPN4, CAV2, GRM4, GGT1, PRDM1, RGS20, DUS2, PMEL, CXCL3, INTS1, EPGN, CDH7, PSEN1, STRA6, CLP1, FLOT1, PCSK1N, SFRP1, SEMA4F, AKAP5, MCM3, SLC31A2, EGR2, LILRB1, VLDLR, ADNP, EXOSC4, GNL3L, AURKB, CLVS2, NUP133, AIDA, KCNJ10, SMAD1, FGF10, DUSP5, CPB2, PITX1, GLI1, NDRG4, BLNK, LIN9, NGFR, LRRC15, TNPO2, PPP1R9A, CYB5R3, FRMD3, NCOA6, RAD51D, TULP4, DPM3, RPL26, SMN1, RPL14, DSP, ATR, RFFL, PPARGC1A, SIN3A, LRRTM2, ITPKA, H3C6, ARNT, KCNK1, FBL, AP2B1, PLAU, CCL8, CLRN1, OR13G1, ARRB1, CCDC47, NDUFC2, KIF26B, OTUD7B, MAPT, GLUL, GLIS2, APOA4, PLEKHG5, POLR3F, RPP21, AVP, ACVR1B, SIGIRR, PTPRC, NDUFA13, GZMK, USP28, HOXA2, PIBF1, PTK2B, NAA60, CLDN1, OPN1MW2, GRIK1, ELOB, NPY2R, SETD6, MRE11, ECE1, GNRH1, STXBP6, MYCN, ADAMTS15, CTSH, NEURL1, DLST, H3C2, LIN7B, SPTBN2, DAPK2, RNF38, SURF6, AHR, MDM4, ACCS, SSR1, CYSLTR2, ACSBG2, SNX17, RTN4R, ZNF471, HLA-DRB3, NR4A3, ESYT3, GRIK2, HSD17B6, ENDOG, RBBP8, CNGA3, RPL23A, DDN, NMT1, TP53INP1, CALM1, PSMC5, USP36, CREBBP, SLC38A5, FCER1G, ADRB3, MYL10, CD180, GH2, PFKL, ODAD3, GPR173, CEP43, CARMIL2, SLC4A4, PAFAH1B1, S1PR1, ERO1A, CDH1, MAPRE3, TUBGCP5, PSMD10, MYF6, DUSP1, KAT6A, HMGB1, HKDC1, HCK, PTPRZ1, RAB11FIP4, SRP54, AKT1S1, RPTOR
Column: pone.0200003.s006.txt--Unnamed_176

Genes (855): ITSN1, IL13, SCD5, ADRA2B, AGPAT5, USP47, STX16, OTULIN, EDA2R, SUCLG1, MYH9, TGFB1, SNX6, HTT, RAPGEFL1, NCOA6, SH3RF2, FCGR1A, SCN8A, EGF, TRPA1, IAH1, SERPINA3, RBBP4, NSMCE1, CTSZ, PODXL, CAPN3, KCNS2, STX4, RNF135, APRT, FMR1, SSR2, ATP6V0A1, SMC1A, NCAN, ARL6IP1, CCNL2, CERK, H3C1, NUP62, KLHDC8A, RABGEF1, DUOX1, PEX16, HTRA2, TRPC6, GHR, ATF2, FLNB, DMAP1, MYF6, USP19, PPP3CC, PHF19, OR2A12, SRSF5, POGLUT1, GRIK1, MYO9A, CABP1, SYNE1, TTYH1, PTAFR, KIT, CLTC, NPEPPS, BHLHE40, IL1B, UBE4B, RPS15, RTN4R, H3C3, ACIN1, PTPRN2, ZNRF2, CDK4, PAK2, ZNF8, STX6, PHGDH, PCDHB9, TBK1, BLOC1S6, SEC22B, KCNA2, GHRHR, IMP3, RAMP2, CD3E, SPO11, DRD2, AAMP, S1PR2, CHPT1, ZNF268, FOXH1, CPS1, GPI, SF3A2, UBXN8, PSMC1, TAF3, ZNF281, BTLA, UBR5, EPC1, EXOSC1, NOD1, MTPN, ACADS, UBA52, UTP23, CLCF1, DST, RANBP3L, NUP43, GPT2, PALM, STAR, PTPRK, RBM8A, GSTM4, ACVRL1, CD24, B3GNT7, PDZD11, MED11, OR5T1, COPB2, RAB11FIP1, TGS1, KCNH1, TSPYL4, FARP1, OR10G4, PIH1D1, EMP2, VAMP7, PARD3, MNS1, FEZ1, CYP11A1, PLXNA3, MMP1, SLC25A11, SORT1, HDAC2, GSK3B, AP3S1, FGF17, MRPS15, TNNT3, ARL3, RPS14, EFTUD2, OXTR, STRADB, MORF4L2, OTUD3, RAD9A, CR2, LCK, PTGER4, CYTH3, VCP, PSMA4, ABL1, ZNF492, SLC35B2, ABR, FN1, WASL, DNAAF2, LAMTOR3, SF3B5, CHMP4B, SLC2A1, MR1, HTR3A, BLTP1, ATG5, GPD1L, PSMD4, GPAT4, IL5RA, FKBP1B, FBXO27, TTN, FGF8, TRERF1, ADM, NEXN, TPP2, GRB2, LDLR, EDNRB, EPS8L2, ECHS1, ECE1, MAPK1, EDN1, FRS2, NLGN4X, ERBB2, PSMB9, NFASC, USP51, NAGS, ADRA2C, ADRA1D, CAMK2D, STIL, NDUFA1, STOX1, FJX1, MAPK12, ATP5F1D, ZNRF1, SMO, RPS6, STAM, MAP3K11, ADGRA2, BBS7, MAPK14, PSD3, PRKAB1, PLSCR1, HOXA5, SLC15A2, APOE, APP, PSEN1, VIRMA, RPL23, PRKCD, PHOX2B, CST4, KCNJ9, CALM1, NDFIP1, RNF185, SIRT1, OR4F16, ATG4A, TRIM5, PDGFB, EPHA2, UTRN, UBE2C, CDK5, HBQ1, PLA2G10, CFDP1, MID1, SLC22A4, NTRK2, POMZP3, ABCB4, CANX, GDNF, SHANK1, AGT, GRM4, KATNB1, SP3, ZNF383, TBX20, KDM4D, RBX1, VPS9D1, IL12B, PYGB, RRM2B, SHH, CDC20, PRKN, ARHGAP35, INPP5B, ILK, GJD3, CDC45, GNMT, RC3H2, CDKN2B, ZNF205, HGF, PRKAA2, H4C4, EIF2AK2, VPS13C, EBI3, PSEN2, MTF1, CHRDL2, UCK2, ARHGEF10, OR8H1, FKTN, CALCRL, SRSF9, EIF4E, DISC1, GCM2, SOX9, FITM2, TLR2, SMAD2, MYO16, DCLK1, WDR36, EXTL3, BTN2A2, BCL2, PKIG, RXRA, FXN, PPIL1, CRYAB, PIK3R1, NPC1L1, ADCY3, LRIG1, PPEF1, SIX1, EP300, PRG2, GLDN, HAT1, PSMD7, SLC30A6, PRKAB2, RPE65, RSPH4A, CST1, CLEC4D, TUSC3, REST, MIF, FLRT3, SEC61G, CELA1, ARRB1, NLGN2, TPM1, CATSPER4, CLK1, NUP85, NR2E3, MTHFS, NDUFS3, FGF5, CNIH2, TUBGCP4, NUP42, WDR45, CREM, IFNA16, RTN4RL1, TLR8, F2RL1, CYLD, CELSR1, WNT5A, WNT9B, SLC8A2, SKP2, TNF, APC2, JAG2, SRCAP, TBPL1, GPER1, MILR1, PPIA, TRA2A, TADA3, JUP, CLN6, IFNL1, ATP6V1D, H4C2, SUV39H1, CD40, DMRT1, PSMC3, PSMB10, ETV4, POLR2D, SLC25A13, ACVR1B, ALOXE3, MRPS10, IL1RN, JAK1, H2BC5, RPS6KB1, PRKRA, SEC16A, TIMM8A, EPN1, PRRT2, PTGS2, PIK3CB, KCNB1, FECH, DPYSL5, LRRC46, RP1L1, SUPT7L, TELO2, TNFRSF11B, GAL, RHOA, HEY2, SLC10A2, RAB13, TTK, ABLIM1, CRABP2, SLC1A3, KIF1A, PPP5C, SRC, SNRPD2, KEL, EPHB3, MRPL14, RELA, SPATC1, CRTAM, APOD, IFT56, FOXA1, PYDC1, RNF2, OBSL1, ACSBG1, WDR4, EEF2, BMP2, LY6H, VMP1, MCF2, CNR1, TSPAN33, ARHGEF12, IL6, ANK3, RRP7A, KCNIP3, NPFF, TP73, PENK, DYNLL1, HLA-DRB4, ANG, SCN5A, ALPL, CCN2, TRIB2, PDE1B, CRCT1, CDK5RAP1, RPS7, PDE3B, SNF8, DCT, NR1D2, MAP1S, SETD3, GNAQ, PDE5A, TAF1D, SLC26A6, UCHL1, CTNNB1, SPOCK1, UCN2, HSPD1, P4HTM, IFNA17, ACTR2, IGF1, CNGA2, SYP, SOX1, C5AR1, CKAP2, USP13, PDPN, SRSF11, CRTAP, TRPC3, PPP2R1A, RPL35A, TFPI, HP, CREG1, KLK6, TICAM2, ICAM1, RLN2, NET1, STRA8, MAPKAP1, CLN5, RABEPK, PPM1L, TNFRSF21, ENO4, HLA-DRB5, RNF6, RPS6KA2, NME8, RAPGEF3, FDPS, SUN2, SLC22A8, GKN2, ADAMTS16, BOD1, CXCL1, PKD1, NPTN, H4C3, POMC, S100A12, RAB29, EFCAB7, VPS13A, GATA3, CCKAR, ARID3C, GCH1, NKX2-5, PRKCI, VAMP3, GAS2L1, HTR2B, ADAMTS20, SUMO1, CRP, LRRK1, RGS20, RPRD1B, CSF2, FAXDC2, CAV1, IFNG, MVB12A, DGCR8, ADA2, VPS37B, AGTRAP, RARG, CTH, KRTAP5-3, RPL3, IKBKG, TAT, THY1, CUL9, FBXW11, SLC25A4, ASXL1, RGCC, NUF2, PI15, PSME4, NBN, ZPR1, HLA-E, CDC42, PPFIA3, DMRTC2, DNMT1, MAP2K2, MAP2K1, UPRT, NFKB1, DLG1, ARID1A, WASHC1, DUSP21, IL18RAP, KCNH2, SRMS, RGS6, CRH, CEBPA, HELT, FGFR1, DYNLL2, RNF144A, NSUN4, HBG2, H4C14, NAGK, ACOX2, ESR2, TRPM2, ATP2B1, WNK1, TERF1, PPARG, NIPBL, ZKSCAN3, ATP5F1B, SHTN1, OTX2, CYSLTR1, PORCN, APOA2, ROBO3, VEGFC, CD1A, OPA1, SYTL4, HRH1, MAP3K6, PCSK5, NF1, TP63, CDK1, NIPAL4, NGEF, ARF6, PAWR, NLRC4, HNRNPH3, CBX1, HKDC1, HIF1A, RNF212, SPTAN1, SFRP2, OSBPL2, RAB33B, SDCBP, PDZD7, BUB1, ADGRE2, ETFA, UQCRC1, KIF4B, GUCA1A, PPARGC1A, KCND1, IFNA1, IL17A, RPL10L, HAUS7, ZNF280B, S1PR1, BCR, GPS1, SPTBN1, SFRP1, RAB10, CLCN6, GABRB3, RPL29, CFP, MTMR1, CSRP3, PYCARD, ETV5, IL24, ALPK1, TEK, MAP3K20, KCNC4, IGF1R, UGGT1, HS3ST6, GLRB, SMAD7, KRT9, MRPL27, H3C7, NPNT, GATA6, CFB, C1QL3, H2AC11, CHAF1B, HTATIP2, MCC, UNK, AMDHD1, BGN, GATA1, DGKI, MAPK8IP2, GPR157, CASP3, DMRTC1, SLIT2, TAAR1, DLG5, CUL3, CCL19, NOX1, MTERF4, ACTN4, LIF, DVL1, CPSF2, CD34, IL10, CX3CL1, NUDT7, ALDH1B1, HMGB1, IFT57, EPHA4, PSD, PTCH1, FOXC1, LPAR1, DNAAF1, NCBP1, DAB2, TNIK, DUSP10, ADAT1, KCNK17, GRK5, TRPM3, MALT1, MEX3B, DRD4, VAV3, TMOD4, RIMS1, CAMK2B, COL11A1, ID2, SPAST, CDK6, YWHAZ, FCER2, THRAP3, SEMA4G, IL11, NAGA, GNG13, OR14J1, FCRL5, STS, FIG4, AP1S2, ENPP1, FOLR1, IL37, CDKL5, PTK2B, ATP2A2, RASAL3, ANKIB1, TACC3, P2RY1, ESCO2, DPY19L3, CSNK1D, MSH4, RSPO3, ATG4D, RUFY3, DNAH3, CLIC6, MYLIP, AURKC, NECTIN2, CLIC2, MCOLN1, S100A1, EPHA5, RPL14, BASP1, MLYCD, CCR2, AQP5, NODAL, PIK3R3, FFAR2, TGFB2, DNAJC3, HSPH1, C1orf210, NEDD4L, ESPL1, ACSL3, MOCS2, MYL6, B2M, GLI3, CLEC1A, IPO5, STAT3, EME1, ITGA8, CHAD, RAB1A, HADH, MIIP, CHST15, FAM20A, SLC4A11, TENM1, HMGN3, IGHMBP2, FIGN, RBM15, FSTL4, NDUFA7, NAA15, DHX9, SCNN1A, LRTOMT, TNFSF4, PIWIL2, HCK, CD81, GRIN3A, KCNK18, CDH23, MSX2, KPNA3, TRPC4, INSRR, WDR75, KRR1, SKIDA1, LRRC4B, PIK3CD, PRELID1, SCRT2, ZNF561, GAB1, PLCH1, AUNIP, DSCAML1, MAP6D1, DPYSL3, TNFRSF10A, VCAM1, VPS4A, RXFP4, IRAK1, MCM8, PLD1
Column: pone.0200003.s006.txt--Unnamed_177

Paper: PMC6049916 (part 60 of 145)
